Paper: PMC10111761
Gene lists read by software from the paper's tables and supplementary files (Rummagene). Names were converted to human gene symbols, whatever the organism studied; row order is not kept.

Column: 13073_2023_Article_1174.nxml--Gene
Caption: prevention, and risk reduction guidelines contained gene-specific mentions or if related to CDC Tier **1**  Full list of genes screenedAPCAPOBATMBMPR1ABRCA1BRCA2BRIP1CDH1CHEK2EPCAMHOXB13LDLRMLH1MSH2MSH6MUTYHNTHL1PALB2PMS2PTENRAD51CRAD51DSMAD4STK11TP53
Genes (25): STK11 CHEK2 BMPR1A MLH1 ATM CDH1 LDLR APOB RAD51D TP53 MUTYH NTHL1 HOXB13 PMS2 PALB2 BRCA1 RAD51C APC MSH6 BRCA2 MSH2 EPCAM BRIP1 SMAD4 PTEN
